Paper: PMC2996978
Source: Rummagene, which extracts columns of genes from supplementary tables. Genes are given as human symbols even where the study used another organism, and not in the table's order.

Column: 1471-2164-11-482.nxml--Unnamed_2; 1471-2164-11-482.nxml--Unnamed_3
Caption: to a set of sets, like those listed for the ERBB2 set in Table **1**  Instances of the erbb2/17q12 gene set detected in the Uppsala data34t6ERRB2GRB7PERLD1STARD3CRKRSPPARBF
Genes (5): CDK12, GRB7, PGAP3, RPL19, STARD3

Column: 1471-2164-11-482.nxml--Unnamed_5
Caption: to a set of sets, like those listed for the ERBB2 set in Table **1**  Instances of the erbb2/17q12 gene set detected in the Uppsala data34t6ERRB2GRB7PERLD1STARD3CRKRSPPARBF
Genes (9): CASC3, CDK12, GRB7, GSDMB, MED24, PGAP3, PSMD3, RPL19, STARD3
